Paper: PMC12554007
Source: Rummagene, which extracts columns of genes from supplementary tables. Genes are given as human symbols even where the study used another organism, and not in the table's order.

Column: kxaf032.nxml-Table_2-Gene-based_methylation_region
Genes (11): COMTD1, NLRP7, LCLAT1, ZMAT5, CCDC92, IRGM, PM20D1, MRI1, RHOU, ARRB2, SPRN

Column: kxaf032_supplementary_data.pdf-52-Gene
Genes (8): ZMAT5, NLRP7, COMTD1, RHOU, IRGM, LCLAT1, SPRN, PM20D1
